Paper: PMC12294241
Gene lists read by software from the paper's tables and supplementary files (Rummagene). Names were converted to human gene symbols, whatever the organism studied; row order is not kept.

Column: genes-16-00824.nxml-Table_1-Unnamed_0
Genes (14): HOXC4, HOXD8, HOXD3, HOXA6, HOXB3, HOXC9, HOXA10, HOXB5, HOXB6, HOXC5, HOXA9, HOXB7, HOXC6, HOXD1
